Paper: PMC3348004
Source: Rummagene, which extracts columns of genes from supplementary tables. Genes are given as human symbols even where the study used another organism, and not in the table's order.

Column: 1471-2490-12-7.nxml--Cytokine
Caption: increased concentrations of multiple cytokines and their receptors including bFGF, G-CSF, GM-CSF, HGF, IL2-RA, MCP-**1**  Levels of multiple cytokines at time of excessive leukocytosis (day 44) and after administration of cytoreductive drugs) (day 74) measured by ultiplex cytokine testing (Progen)EGFEotaxinFGF-BasicG-CSFGM-CSFHGFIFN-aIFNyIL-10IL-12 p40/p70IL-13IL-15IL-17IL-1bIL-1RAIL-2IL-2RIL-4IL-5IL-6IL-7IL-8IP-10MCP-1MIGMIP-1aMIP-1bRANTESTNFaVEGF
Genes (16): CCL2, CCL5, CXCL10, CXCL9, EGF, HGF, IL10, IL13, IL15, IL17A, IL2, IL4, IL5, IL6, IL7, VEGFA
